Paper: PMC9293651 (part 1 of 2)
Source: Rummagene, which extracts columns of genes from supplementary tables. Genes are given as human symbols even where the study used another organism, and not in the table's order.

Column: mmc3.xlsx-Sheet1-MicroID; mmc3.xlsx-Sheet2-Unnamed_0
Caption: Background contaminants in MIcroID2 and TurboID
Genes (1320): AASDHPPT, ABCE1, ABCF1, ABHD12, ABHD14B, ABLIM2, ABLIM3, ACACA, ACAT2, ACBD5, ACO2, ACSL3, ACSL4, ACTB, ADAM17, ADD1, ADNP2, AFDN, AFF3, AGAP3, AGFG2, AGTPBP1, AGTRAP, AHI1, AHSG, AIMP2, AIP, AJUBA, AKR7A2, AKT1, AKT2, AKT3, AKTIP, ALB, ALDH7A1, ALDH9A1, ALG13, ALKBH2, ALKBH3, ALKBH5, ALPK2, AMOTL1, AMZ2, ANAPC4, ANAPC7, ANK1, ANKHD1, ANKRD13A, ANKRD17, ANKRD27, ANKRD40, ANKRD62, ANO10, ANXA1, ANXA11, ANXA2, ANXA7, AP1B1, AP3S1, AP3S2, APMAP, APOL2, ARAP1, ARG1, ARHGAP42, ARHGEF12, ARHGEF40, ARIH2, ARL1, ARL13B, ARL14EP, ARPC1A, ARPC4, ARPC5, ARPP19, ASF1B, ASH2L, ASNSD1, ASPSCR1, ATF2, ATF6, ATF7IP, ATG16L1, ATG3, ATIC, ATP5PD, ATXN1, AURKA, AVEN, AXL, BACH1, BAIAP2, BAP1, BCL2L13, BCL9L, BCLAF3, BEGAIN, BICRA, BLOC1S5, BORCS6, BRAF, BRAP, BRCA1, BRCA2, BRD1, BRIP1, BRMS1, BSG, BTF3, BUB3, BZW1, C1D, C1orf174, C2CD4C, C6orf132, C6orf47, CAB39, CACTIN, CACYBP, CALCOCO2, CALM1, CALML5, CAND1, CANX, CAPG, CAPN1, CAPN7, CAPZA1, CAPZA2, CAPZB, CARD6, CASKIN2, CASP1, CASP14, CASP8, CASZ1, CAT, CAV1, CAVIN1, CAVIN3, CBR1, CCDC112, CCDC117, CCDC124, CCDC14, CCDC177, CCDC22, CCDC25, CCDC28A, CCDC66, CCDC8, CCDC82, CCDC9B, CCN1, CCNB2, CCS, CCSER2, CCT2, CCZ1B, CD151, CD44, CDC16, CDC20, CDC27, CDC42, CDC42BPA, CDC42EP1, CDCA7, CDH2, CDK1, CDK14, CDK17, CDKN2AIP, CENPE, CENPH, CENPI, CENPK, CENPO, CENPT, CEP295, CEP44, CEP57L1, CEP76, CETN2, CFAP298, CFL1, CFL2, CHCHD4, CHKA, CHLSN, CHMP1A, CHMP2B, CHMP4A, CHMP4B, CISD1, CKAP2, CKAP2L, CKAP4, CLCN7, CLIC1, CLK1, CLP1, CLTA, CMAS, CMPK1, CMTR1, CNOT10, CNOT11, CNOT6L, CNP, COG2, COG4, COG5, COL12A1, COMMD8, COMMD9, COPA, COPRS, COPS5, COPZ2, CPNE1, CPNE3, CPSF2, CPSF6, CPT1A, CRCP, CRIM1, CRKL, CRLF3, CRNKL1, CROCC2, CRTC2, CRYZ, CSE1L, CSNK1A1, CSRP1, CSTF2T, CSTPP1, CTSD, CTU1, CUL3, CUL4B, CXXC5, CYB5R4, CYP1B1, DACT1, DAD1, DAG1, DARS1, DBF4, DCAF5, DCBLD2, DCD, DCLRE1B, DCP2, DCPS, DCTD, DCTN3, DDB2, DDX19A, DDX39B, DDX3X, DDX47, DDX49, DEF8, DENR, DEPDC1B, DFFA, DGKA, DGKE, DHCR24, DHCR7, DHFR, DHX15, DHX35, DHX38, DHX9, DICER1, DIP2A, DIS3L2, DLAT, DLC1, DLG5, DNAJA1, DNAJB14, DNAJB4, DNAJC1, DNAJC17, DNAJC2, DNAJC21, DNAJC7, DNER, DNM1, DNM2, DNMBP, DNMT3A, DPCD, DPF3, DPH1, DRG1, DRG2, DSG1, DTD1, DUS2, DUSP3, DUT, DYSF, ECD, ECHDC1, ECHS1, ECPAS, ECT2, EDC4, EDF1, EDRF1, EEF1D, EFNB2, EFTUD2, EHD2, EI24, EID2, EIF2AK4, EIF2B1, EIF2B2, EIF2B3, EIF2S1, EIF2S2, EIF2S3, EIF3C, EIF3D, EIF3E, EIF3F, EIF3I, EIF3K, EIF3M, EIF4A1, EIF4A3, EIF4E2, EIF4H, EIF5A, EIF5B, ELAC2, ELK1, ELK3, ELK4, ELL2, ELMO2, ELP2, EMD, EML1, ENO1, ENSA, EPHA2, EPHB2, EPM2AIP1, ERAP1, ERCC1, ERCC3, ERCC4, ERCC6L2, ERICH1, ERP29, ETF1, ETV3, EVI5, EXOC2, EXOC6, EXOSC9, EYA3, EZR, F11R, FABP5, FADS3, FAF2, FAM107B, FAM111A, FAM120A, FAM120B, FAM13B, FAM171A1, FAM193A, FAM204A, FAM222B, FAM76B, FARP2, FARSA, FASTKD3, FAT1, FBLN2, FBXL18, FBXL3, FBXO30, FBXO42, FBXO5, FBXW9, FCHSD1, FDPS, FGD6, FGF1, FH, FHIP2A, FHL1, FLG2, FLNA, FLNB, FLNC, FLOT1, FLOT2, FMNL3, FNBP1, FNDC3B, FOXA1, FOXC2, FOXP4, FRYL, FSCN1, FTSJ1, FXR1, FYCO1, G3BP2, GABPA, GAPDH, GBE1, GBF1, GCC1, GCLC, GCN1, GEMIN4, GFPT2, GGA3, GGCT, GGH, GJA1, GKAP1, GLG1, GLMN, GLS, GMDS, GMEB2, GMFB, GMNN, GMPPA, GMPS, GNAI2, GNAS, GNPDA1, GPAM, GPBP1L1, GPN1, GPRASP2, GPX4, GRB2, GRSF1, GRWD1, GSK3A, GSK3B, GSTA1, GSTCD, GSTM1, GSTM3, GTF2E1, GTF2H2C, GTF2H3, GTF3A, GTF3C2, GTPBP1, GTSE1, H1-2, H3-4, HABP4, HACD3, HADHB, HAUS5, HBA1, HBS1L, HCFC1, HDAC6, HEBP1, HELLS, HENMT1, HIP1R, HIRIP3, HIVEP3, HMGA1, HMGCR, HMGN1, HNRNPA1, HNRNPA3, HNRNPH3, HNRNPL, HNRNPUL1, HPF1, HRNR, HSD17B4, HSP90AA1, HSP90AB1, HSPA1A, HSPA8, HTT, HYCC1, IBTK, IDH1, IFIT3, IFRD1, IFRD2, IFT27, IFT57, IFT74, IGF2BP2, IGHMBP2, IKBKG, IKZF4, IL1RAP, IL6ST, ILF2, ILK, ILKAP, INCENP, INO80, INPP5B, INTS3, INTS6, IPMK, IPO7, IQCC, IQCJ-SCHIP1, IRAK2, IREB2, IRF2BPL, ISY1, ITGB1BP1, ITGB3, JADE2, JADE3, JMY, JPH2, JUNB, JUP, KANSL2, KAT2B, KAT6B, KATNB1, KCTD10, KDELR2, KDM5B, KIAA0232, KIF1B, KIF1C, KIF24, KIF2C, KIRREL1, KLC4, KLF10, KMT2B, KNL1, KNSTRN, KPLCE, KPNA2, KPNA6, KPNB1, KPRP, KRT1, KRT10, KRT14, KRT16, KRT31, KRT33B, KRT34, KRT5, KRT6B, KRT6C, KRT71, KRT77, KRT78, KRT8, KRT80, KRT85, KRT86, KRT9, KRTAP4-6, KYAT3, LANCL2, LARP6, LATS1, LATS2, LBH, LBR, LCOR, LDHA, LDHB, LEO1, LGALS1, LGALS8, LIAT1, LIG3, LIN37, LMAN1, LONP1, LRBA, LRIG1, LRRC42, LRRC59, LSG1, LSM11, LSM14A, LSM14B, LUC7L, LUC7L3, LYPLAL1, MACO1, MAGED2, MAGOH, MAMLD1, MAP2K1, MAP3K7, MAP4K2, MAP7D2, MAP7D3, MAPRE1, MARCKSL1, MARK2, MBD2, MBIP, MBNL1, MCCC1, MCM2, MCM4, MCM5, MCM6, MCMBP, MCRS1, MDH2, MDN1, MED15, MED23, MED27, METTL1, METTL13, METTL14, METTL2A, MGMT, MIA3, MICAL3, MID1, MIF, MIGA1, MIS18A, MITF, MKLN1, MLLT3, MLLT6, MLXIP, MND1, MOB3A, MOB4, MOCS1, MOV10, MPDZ, MPZL1, MRE11, MRNIP, MRPS28, MSANTD2, MSANTD4, MTCL1, MTF2, MTFR1L, MTMR4, MTX3, MXRA7, MYBL1, MYCBP, MYL6, MYNN, NAA15, NAA30, NACA, NACAD, NAPG, NASP, NAV1, NBPF10, NCAPH, NCBP1, NCBP2, NCK2, NCKAP5L, NCOA2, NCOA5, NCOA6, NCS1, NDC80, NDEL1, NDUFS1, NEB, NECTIN1, NEIL3, NFATC1, NFATC3, NFKBIB, NFKBIE, NFXL1, NINL, NMD3, NME1, NMNAT1, NMT2, NOAZFP, NOPCHAP1, NOTCH2, NPC1, NPM2, NPTN, NQO1, NR1D2, NR3C1, NSDHL, NSFL1C, NSUN5, NT5C2, NUDCD1, NUFIP2, NUP155, NUP160, NUP35, NUP85, NUP98, NUTF2, OAT, ODF2L, OGA, OGFOD1, OSBP, OSBPL11, OSER1, OTUB1, OTUD5, OXSR1, PACS1, PALB2, PALM, PALS1, PANK4, PAPSS1, PAPSS2, PARD3B, PARG, PARP2, PARP4, PATZ1, PAX9, PAXX, PCBP1, PCBP2, PCBP4, PCCA, PCM1, PCNA, PDAP1, PDCD2L, PDCD5, PDCL, PDE4DIP, PDIA3, PDLIM3, PDLIM4, PEAR1, PEX3, PFDN1, PFDN2, PFDN5, PFDN6, PFN1, PFN2, PGK1, PGM3, PHB2, PHF14, PHF19, PHF21A, PHLDB2, PI4KB, PIH1D1, PIK3C2B, PIK3CD, PIKFYVE, PIMREG, PIP4K2A, PJA2, PKM, PKP1, PKP2, PKP4, PLD3, PLEKHA1, PLEKHM2, PLEKHN1, PLIN2, PLK1, PLS1, PLS3, PLSCR3, PMF1, PMS2, PNKP, PNP, PNPT1, POLA2, POLB, POLE, POLE3, POLR3B, POLR3C, POM121, POM121C, POP4, POSTN, PPA1, PPFIA1, PPID, PPIP5K2, PPM1B, PPM1D, PPME1, PPP1R13B, PPP1R37, PPP2CA, PPP2R2A, PPP3CA, PRDX1, PRDX2, PRDX6, PREB, PRIM1, PRIM2, PRKACA, PRKAG1, PRKAR2B, PRKCD, PRKD3, PRKDC, PRKRA, PRMT1, PRMT5, PRMT9, PRPF38A, PRPS2, PRRC2C, PRSS1, PSKH1, PSMA1, PSMA4, PSMA5, PSMA6, PSMB1, PSMC1, PSMC4, PSMC6, PSMD1, PSMD11, PSMD12, PSMD7, PSME3, PSME3IP1, PSPC1, PSRC1, PSTPIP2, PTGR1, PTK2, PTK7, PTPDC1, PTPN3, PTTG1, PUF60, PURB, PYCR1, PYM1, QKI, QTRT2, RAB11FIP2, RAB13, RAB1A, RAB21, RAB22A, RAB23, RAB28, RAB29, RAB2A, RAB3B, RAB5B, RAB7A, RAB8A, RAC1, RAD50, RAD51C, RAD54L2, RAN, RANBP2, RANBP9, RAPGEF1, RASA4B, RASAL2, RASSF1, RASSF8, RB1CC1, RBAK, RBBP8, RBFOX1, RBIS, RBM23, RBMS1, RBPMS, RCOR3, RDH11, RECQL, RELCH, REPIN1, REXO1, RFC3, RFC4, RGS12, RHOA, RIC8B, RINT1, RIOK1, RIOK2, RIOX2, RLIG1, RND3, RNF114, RNF2, RNF25, RNF34, RNGTT, RNMT, ROBO1, RPA1, RPAP2, RPF1, RPL10, RPL11, RPL12, RPL14, RPL15, RPL22, RPL23, RPL23A, RPL24, RPL28, RPL3, RPL34, RPL35, RPL35A, RPL36AL, RPL38, RPL5, RPL6, RPL7, RPL8, RPL9, RPLP0, RPLP2, RPP30, RPRD1B, RPS12, RPS15A, RPS16, RPS18, RPS2, RPS20, RPS27A, RPS3, RPS5, RPS6, RPS6KB2, RPS7, RPSA, RRAGC, RRAS2, RTEL1, RTTN, RUNX1, S100A11, SACK1G, SACS, SAFB, SAFB2, SAP30, SCAMP3, SCAPER, SCCPDH, SCFD1, SCFD2, SCRN3, SEC13, SECISBP2, SELENOH, SENP1, SENP2, SEPTIN10, SEPTIN11, SEPTIN4, SEPTIN6, SERGEF, SERPINB12, SERPINB9, SESTD1, SETDB1, SF3A3, SGPL1, SH2D4A, SH3BP5L, SH3GLB2, SH3RF3, SHB, SHKBP1, SHPRH, SHROOM1, SIPA1L2, SKA3, SKIC3, SLBP, SLC16A1, SLC19A1, SLC1A4, SLC1A5, SLC35A2, SLC35B2, SLC38A1, SLC38A2, SLC39A10, SLC3A2, SLC4A7, SLC7A5, SLCO3A1, SLF2, SLFN11, SMARCC2, SMC1A, SMC2, SMC3, SMN1, SMYD4, SNAP23, SNAPC4, SNRNP200, SNRNP40, SNRPA, SNRPB, SNRPD1, SNRPD2, SNRPD3, SNU13, SNUPN, SNX11, SNX18, SNX21, SNX33, SNX4, SORBS1, SORBS3, SPAG1, SPAG7, SPAST, SPATS2L, SPC24, SPDL1, SPHK1, SPOUT1, SPRTN, SPTA1, SPTBN1, SPTLC1, SREBF2, SRGAP1, SRP54, SRP72, SRPK2, SRSF1, SRSF3, SSR1, STARD13, STARD3, STARD5, STAT5B, STAT6, STAU1, STAU2, STK10, STMN1, STOM, STRADA, STRIP1, STT3B, STX6, STXBP1, SUCLA2, SUGT1, SUN1, SUN2, SUPT20H, SYN1, SYNE1, TAB2, TACSTD2, TAF6L, TAF7, TANC2, TAOK2, TAP2, TASOR2, TAX1BP1, TBC1D10A, TBC1D12, TBC1D13, TBCA, TBCB, TBCEL, TCAF1, TCF3, TCP1, TDRD3, TDRD7, TDRKH, TECPR2, TEX264, TFDP1, TFPT, TGFBI, TGIF1, THBS1, THEM6, THEMIS2, THOC3, THY1, TIAL1, TICRR, TIMELESS, TIMM50, TIPIN, TIPRL, TJAP1, TLE3, TLK2, TMCO1, TMEM131, TMEM165, TMEM214, TMEM263, TMEM51, TMPO, TMX1, TMX2, TNPO2, TNS2, TOGARAM1, TOM1, TOP3B, TOX2, TPI1, TPP2, TPRN, TPT1, TRAM1, TRAP1, TRAPPC1, TRAPPC8, TRAPPC9, TRDMT1, TRIM22, TRIM26, TRIM38, TRIM56, TRIM7, TRIOBP, TRUB1, TSEN2, TSHZ2, TTC4, TTK, TTN, TUBA1A, TXLNA, TXNDC9, TXNL1, TXNRD1, TYW2, UACA, UAP1, UBAP2, UBAP2L, UBE2C, UBE2J1, UBE2Q1, UBIAD1, UBLCP1, UBN2, UBR7, UBXN1, UCHL1, UFD1, UFSP2, UGGT1, UGP2, UMPS, UNG, UPP1, URI1, USP14, USP19, USP3, USP34, USP40, USP42, USP6NL, USP7, UVSSA, VAC14, VAV2, VDAC2, VGLL4, VIRMA, VPS11, VPS18, VPS39, VPS50, VRK2, VRK3, WASF1, WDR12, WDR20, WDR35, WDR36, WDR45, WDR75, WDR81, WDR82, WDR89, WFS1, WLS, WRN, WRNIP1, WWC1, XAB2, XPC, XPO6, XPO7, XRCC5, YARS1, YBX1, YEATS4, YKT6, YTHDC1, YTHDF1, YTHDF3, YWHAB, YWHAE, YWHAG, YWHAQ, YWHAZ, ZBED5, ZBTB10, ZBTB12, ZBTB34, ZBTB5, ZBTB8A, ZC3H15, ZC3HAV1, ZC3HAV1L, ZC3HC1, ZFAND3, ZFAND6, ZFP37, ZHX1, ZIM3, ZKSCAN1, ZKSCAN4, ZMAT2, ZMYM1, ZNF114, ZNF12, ZNF2, ZNF227, ZNF263, ZNF268, ZNF277, ZNF3, ZNF32, ZNF335, ZNF33A, ZNF350, ZNF354B, ZNF440, ZNF461, ZNF48, ZNF484, ZNF496, ZNF507, ZNF532, ZNF561, ZNF564, ZNF579, ZNF594, ZNF598, ZNF614, ZNF616, ZNF646, ZNF680, ZNF687, ZNF696, ZNF70, ZNF703, ZNF728, ZNF749, ZNF771, ZNF836, ZNF84, ZNF90, ZNHIT6, ZPR1

Column: mmc3.xlsx-Sheet1-Unnamed_1; mmc3.xlsx-Sheet2-Unnamed_1
Caption: Background contaminants in MIcroID2 and TurboID
Genes (966): AASS, ABHD12, ABHD14B, ABLIM2, ABLIM3, ACAD10, ACAD8, ACBD5, ACBD6, ACO1, ACSF2, ACSL4, ACTB, ACTC1, ADAM17, ADH5, ADSL, AFF3, AFF4, AGAP3, AGFG2, AGGF1, AGTPBP1, AGTRAP, AHI1, AHSG, AIP, AJUBA, AKR7A2, AKT1, AKT3, AKTIP, ALB, ALDH6A1, ALDH7A1, ALDOA, ALG13, ALKBH3, ALOX12B, ALPK2, ALYREF, AMOTL1, AMZ2, ANGEL2, ANK1, ANKRD13A, ANKRD27, ANKRD40, ANO10, ANXA5, ANXA7, AP2A1, AP2A2, AP3M1, AP3S2, API5, APMAP, APOL2, ARAP1, ARF4, ARF6, ARG1, ARGLU1, ARHGAP42, ARHGEF40, ARIH2, ARL1, ARL15, ARL2, ARL6IP4, ASNSD1, ASPM, ATE1, ATF2, ATF6, ATG16L1, ATG3, ATIC, ATP5IF1, ATP5PD, ATP5PO, ATP7A, ATPAF1, ATXN1L, AXL, BCAT2, BCCIP, BCKDHA, BCKDK, BCL2L13, BCLAF1, BCS1L, BEGAIN, BEND3, BLM, BLOC1S5, BOP1, BORCS6, BRD4, BRIX1, BUB3, C2CD4C, C6orf132, C6orf47, CAB39, CANX, CAP2, CAPN7, CARD6, CASKIN2, CASP1, CASP14, CAVIN3, CBR4, CBX3, CCDC112, CCDC15, CCDC177, CCDC22, CCDC93, CCN1, CCS, CCSER2, CD151, CDC40, CDC42BPA, CDC42EP2, CDC5L, CDH2, CDK11B, CDK6, CENPE, CENPF, CENPM, CENPO, CEP295, CEP44, CETN2, CFAP298, CHCHD4, CHKA, CHMP1A, CHMP5, CISD1, CLCN7, CLTA, CNOT10, CNOT11, CNOT6L, COG2, COG4, COG5, COIL, COL12A1, COMMD3, COMMD8, COPRS, COPS3, COQ5, COQ6, COQ8B, COX5B, COX6B1, CPS1, CPT1A, CRAT, CRCP, CRIM1, CRLF3, CROCC2, CRYZ, CSTF2, CSTF2T, CSTPP1, CTBP2, CTSD, CTU1, CUL3, CUL4A, CWF19L1, CYB5R4, CYP1B1, D2HGDH, DACT1, DAP3, DBR1, DCAF13, DCBLD2, DCD, DCP2, DCPS, DCTD, DCTN3, DDX23, DDX24, DDX28, DDX31, DEF8, DEPDC1B, DGKA, DGKE, DHX29, DHX35, DICER1, DIDO1, DIP2A, DIS3, DIS3L2, DLG5, DNAJB4, DNAJC1, DNAJC17, DNAJC2, DNAJC21, DNAJC7, DNER, DNM1, DNMBP, DNMT1, DOCK4, DPCD, DSC1, DSG1, DSN1, DTD1, DTL, DUS2, DUSP12, DUSP3, DUT, DYNC2H1, EDRF1, EFNB2, EHD4, EI24, EIF2AK4, EIF2B1, EIF2B2, EIF2B3, EIF2S1, EIF3E, EIF3K, EIF3M, EIF4E2, ELF2, ELMO2, ELOA, ELP3, EML1, EMSY, EPS8L2, ERAP1, ERF, ERI1, ERP29, ESS2, ETFA, ETFB, ETS1, EVI5, EVPL, EWSR1, EXOC1, EXOC2, EXOC6, EXOC8, EYA3, F11R, FADS3, FAF2, FAM120B, FAM13B, FAM222B, FARP2, FARSA, FASTKD1, FAT1, FBXL18, FBXO30, FBXO42, FBXW9, FCHSD1, FDX1, FEN1, FGD6, FGF1, FHIP2A, FIP1L1, FLG2, FLVCR1, FMNL3, FNBP1, FOXK1, FOXM1, FPGS, FRS2, FRYL, FTSJ1, FTSJ3, FUBP1, FUS, FYCO1, G3BP2, GAPDH, GATAD2A, GATAD2B, GBE1, GCC1, GCDH, GCLC, GEMIN4, GFPT2, GGA3, GGCT, GGH, GIPC1, GJA1, GKAP1, GLG1, GLMN, GMEB2, GMFB, GMNN, GMPPA, GNL1, GNL2, GNPDA1, GOSR1, GOT2, GPAM, GPAT4, GPATCH8, GPBP1L1, GPI, GPRASP2, GPX4, GRB2, GRPEL2, GSTCD, GTF2H2C, GTF3A, GTF3C5, H1-0, H1-2, H1-4, H2AX, H2AZ1, H2BC12, H2BC26, H3-4, H4C1, HABP4, HAUS1, HAUS5, HBA1, HBB, HDAC1, HDAC2, HDAC6, HEBP1, HENMT1, HIBCH, HIP1R, HIVEP1, HIVEP2, HK2, HMGCR, HNRNPF, HNRNPH1, HNRNPM, HRNR, HTT, HYCC1, IBTK, ICE2, IDH1, IFRD1, IFRD2, IFT27, IFT57, IGHMBP2, IKBKG, IL1RAP, IL6ST, ILF2, ILRUN, INPP5B, INTS12, IPMK, IQCC, IQCJ-SCHIP1, IREB2, ITGB3, IVD, IVNS1ABP, JMY, JPH2, JUND, JUP, KAT2B, KATNB1, KCTD10, KDELR2, KDM3A, KDM3B, KDM5A, KGD4, KHDC4, KHDRBS1, KIAA0232, KIF20A, KIF20B, KIF24, KIFC3, KLC4, KPRP, KRT1, KRT10, KRT14, KRT16, KRT27, KRT36, KRT7, KRT71, KRT77, KRT8, KRT86, KRT9, KRTAP13-4, KRTAP2-2, KRTAP4-6, LATS2, LBH, LDHA, LEMD3, LGALS8, LIG1, LIG3, LMNB2, LMTK2, LOC102724594, LPIN1, LRBA, LYPLAL1, LYRM2, LYZ, MAMLD1, MAP2K1, MAP3K7, MAP7D2, MARCKSL1, MBD3, MCM10, MCM6, MCUB, MECR, MED23, MEPCE, METTL13, METTL2A, MFAP1, MGMT, MIA3, MICALL1, MID1, MIEF1, MIF, MIGA1, MIPEP, MISO1, MKI67, MKLN1, MLH1, MLXIP, MMAB, MOB4, MOV10, MPDZ, MPZL1, MRPL2, MRPL20, MRPL28, MRPL3, MRPL38, MRPL39, MRPL46, MRPL47, MRPL55, MRPS15, MRPS2, MRPS24, MSH2, MSH3, MTA2, MTCL1, MTERF4, MTFR1L, MTMR4, MTX3, MYCBP, NAA15, NAA30, NACAD, NBPF10, NCAPH2, NCBP2, NCK2, NCKAP5L, NDEL1, NDUFAF2, NDUFAF5, NDUFB9, NDUFS8, NEB, NECTIN1, NEDD8, NELFE, NFATC1, NFATC3, NFIC, NFIL3, NFIX, NFKBIB, NFRKB, NFXL1, NHP2, NIPBL, NIPSNAP1, NLN, NMD3, NMT2, NNT, NOAZFP, NOL10, NPAT, NPC1, NPTN, NQO1, NR2F2, NSDHL, NSMCE2, NSUN2, NT5C2, NUDCD1, NUMA1, NUP155, NUP160, NUP35, NUP85, ODF2L, OGA, OSBPL11, OSER1, OSGEPL1, OTUB1, OXA1L, PALS1, PAM16, PAN3, PANK4, PAPOLA, PAPSS2, PARD3B, PARP4, PBRM1, PC, PCBP3, PCCA, PCK2, PCMT1, PCNP, PCYT1A, PDE4DIP, PDHA1, PDIA3, PDLIM3, PDS5A, PDSS2, PES1, PEX3, PFDN1, PFDN5, PFDN6, PFN1, PFN2, PGK1, PGM3, PGRMC2, PHAX, PHF5A, PI4KB, PIK3C2B, PIK3CD, PIKFYVE, PINX1, PIP4K2A, PKP1, PLD1, PLD3, PLEKHM2, PLIN2, PLRG1, PLSCR3, PM20D2, PML, PMVK, PNO1, POLA1, POLD1, POLE, POLR1A, POLR3B, POMP, POSTN, PPA1, PPFIA1, PPIP5K2, PPM1B, PPP1R13B, PPP1R37, PPP2CA, PPP2R2A, PPTC7, PRC1, PRDX2, PREB, PREPL, PRKACA, PRKAG1, PRKAR1A, PRKAR2B, PRKD3, PRMT5, PRMT9, PRP4K, PRPF19, PRPF3, PRPF31, PRPF40A, PRPS2, PRR14L, PRR5L, PRSS1, PSIP1, PSKH1, PSMA5, PSMB1, PSMB6, PSMC1, PSMC4, PSMC6, PSMD12, PSMD7, PSMD8, PSRC1, PSTPIP2, PTGR1, PTK2, PTK7, PTMA, PTMS, PTPDC1, PTPN2, PTPN3, PTPRJ, PTTG1, PURB, QSER1, RAB11FIP2, RAB1A, RAB21, RAB28, RAB29, RAB2A, RAB5B, RAB6A, RAB7A, RAD50, RAD51AP1, RAI1, RALY, RANBP3, RANBP9, RAPGEF1, RASA4B, RASSF1, RASSF8, RB1CC1, RBBP4, RBBP7, RBM10, RBM12, RBM15, RBM17, RBM39, RBM41, RBM42, RBMS2, RBPMS, RDH11, RELCH, RFC3, RGS12, RIC1, RIC8A, RIC8B, RINT1, RMDN1, RNASEH2A, RNASEH2B, RND3, RNF168, RNF20, RNF25, RNF34, RPAP2, RPF2, RPL10, RPL13, RPL15, RPL19, RPL22, RPL23, RPL26, RPL27A, RPL30, RPL34, RPL37, RPL4, RPS13, RPS14, RPS19, RPS25, RPS3, RPS4X, RPS5, RPS6KB1, RRAGC, RRS1, RSBN1L, RTF1, RTTN, RUBCN, RXRA, S100A14, S100A6, SACS, SAMD4A, SAMD4B, SAP30BP, SAR1A, SCAPER, SCCPDH, SCFD2, SCO1, SCRN3, SDE2, SDHA, SEC13, SENP2, SENP6, SEPTIN4, SERGEF, SERPINB9, SERPINE1, SESTD1, SETD2, SETX, SF3B2, SFXN1, SGPL1, SH3BP5L, SH3KBP1, SH3RF3, SHKBP1, SHROOM1, SKIC3, SLC19A1, SLC25A10, SLC25A24, SLC25A5, SLC33A1, SLC35A2, SLC35B2, SLFN11, SMARCA1, SMARCA4, SMC1A, SMCHD1, SMYD4, SNRNP70, SNRPA, SNRPB, SNRPC, SNRPD3, SNU13, SNUPN, SNW1, SNX11, SNX18, SNX33, SNX4, SORBS1, SORBS3, SPAG1, SPAST, SPHK1, SPRR1A, SPTA1, SRC, SRGAP1, SRP14, SRRM1, SRRM2, SRSF1, SRSF11, SRSF3, SRSF7, SSR1, SSR4, STARD13, STARD3, STAT5B, STAT6, STIP1, STOM, STRADA, STT3B, STX6, SUB1, SUMO1, SUMO2, SUPT6H, SYN1, SYNE1, TAB2, TACSTD2, TADA3, TAF9, TANC2, TAX1BP1, TBC1D13, TBCC, TCAF1, TCF20, TDRD7, TDRKH, TECPR2, TFB1M, TFRC, TGFBI, TGM1, THBS1, THEM6, THEMIS2, THOC3, THY1, TIMM21, TIMM50, TJAP1, TLE3, TMEM165, TMEM263, TMEM65, TMX1, TMX2, TNPO2, TOGARAM1, TOM1, TOP1, TOP2B, TOP3B, TPP2, TRAM1, TRAPPC3, TRAPPC8, TRAPPC9, TRDMT1, TRIM22, TRIM38, TRIM56, TRIOBP, TRIR, TRIT1, TRMT61B, TROAP, TRPC4, TSNAX, TSR1, TST, TTN, TTPAL, TUBA1A, TWNK, TXNDC9, TYW2, U2SURP, UACA, UBA1, UBA2, UBE2J1, UBE3C, UBFD1, UBIAD1, UBLCP1, UBXN4, UCKL1, UFD1, UGGT1, UGP2, UMPS, UPF2, UPF3B, UQCRC1, UQCRC2, URI1, USP19, USP36, USP39, USP42, USP6NL, USP7, UTP14A, UTP15, UTP20, VAC14, VARS2, VASP, VAV2, VGLL4, VPS11, VPS18, VPS39, VPS50, VRK2, WAPL, WASF1, WDR35, WDR43, WDR45, WDR46, WDR81, WDR82, WFS1, WLS, WWC1, WWOX, XPO7, YEATS2, YLPM1, YWHAG, YWHAZ, ZBTB7A, ZC3H18, ZC3HAV1L, ZFAND6, ZFHX4, ZFYVE19, ZMYM3, ZNF277, ZNF384, ZNF512B, ZNF609, ZNF622, ZNHIT6, ZRANB2

Column: mmc3.xlsx-Sheet1-TurboID; mmc3.xlsx-Sheet2-Unnamed_2
Caption: Background contaminants in MIcroID2 and TurboID
Genes (1330): A2M, AAK1, AASDHPPT, ABCF1, ABHD12, ABLIM3, ABRAXAS1, ACAP2, ACBD5, ACLY, ACOT7, ACTB, ACTC1, ACTR10, ACTR3, ACTR5, AFG2A, AGFG1, AGPS, AHCY, AHCYL1, AHI1, AHSA1, AK1, AK2, AKAP8, AKT2, AKT3, ALB, ALDH18A1, ALDH1L2, ALDH3A2, ALDH9A1, ALDOA, ALKBH5, ALOXE3, ALPK2, ANAPC1, ANAPC7, ANKFY1, ANKRD10, ANKRD13B, ANKRD40, ANLN, ANP32A, ANP32B, ANXA1, ANXA4, AP2M1, APBB1IP, APTX, AQR, ARAP3, ARCN1, ARFGAP1, ARFIP2, ARG1, ARGLU1, ARHGAP19, ARHGAP32, ARHGEF17, ARID2, ARL1, ARL14EP, ARL8A, ARNT, ARPC1B, ARPC2, ARPC4, ARPC5, ARPP19, ASPDH, ASPSCR1, ATE1, ATF7, ATP1A1, ATP2A2, ATP5F1A, ATP5PD, ATP6V1C1, ATP6V1F, ATRIP, ATXN10, ATXN1L, ATXN7L1, AURKA, AURKB, BANP, BCAR3, BCL9L, BCLAF1, BCLAF3, BCOR, BDH2, BECN1, BLTP3A, BLVRA, BPNT1, BRCA2, BRCC3, BRD9, BRF2, BROX, BTBD7, BTF3, BUB1, BUB3, BZW1, C18orf21, C19orf47, C19orf53, C1D, C1orf198, C2CD2L, C2orf42, CAAP1, CAB39, CABIN1, CAD, CALM1, CAMK2G, CAMLG, CANX, CAP2, CAPN7, CAPNS1, CAPZB, CARD10, CARD8, CASP3, CASP8, CASP8AP2, CASZ1, CAT, CAV1, CBLB, CCDC112, CCDC12, CCDC124, CCDC177, CCDC25, CCDC28A, CCDC66, CCDC71, CCDC9, CCNA2, CCNB1, CCNF, CCNK, CCSER2, CCT8, CD2BP2, CD44, CDC123, CDC16, CDC20, CDC23, CDC40, CDC42, CDC42EP3, CDC6, CDCA2, CDCP1, CDK1, CDK12, CDK14, CDK18, CDK2, CDK2AP1, CDK5RAP2, CDK9, CDKN1A, CDT1, CDV3, CEMIP2, CENPH, CENPI, CENPL, CEP250, CEP63, CEP95, CFAP36, CHCHD4, CHMP1A, CHMP4B, CHORDC1, CHTF18, CIAO3, CIBAR1, CISD2, CIT, CKAP2, CKAP2L, CKAP4, CLCC1, CLIC1, CLIC4, CLINT1, CLP1, CLTA, CLTB, CLTC, CNBP, CNN2, CNN3, CNOT11, CNP, CNTLN, COMMD4, COPA, COPRS, COPS3, COPS7A, COPZ1, CPD, CPNE1, CPSF1, CPSF2, CPSF3, CRCP, CRTC3, CRYZL1, CSE1L, CSNK2B, CSRP1, CTBP1, CTDP1, CTNNAL1, CTNNBL1, CTPS1, CUL2, CUL4B, CUL5, CWC15, CXXC1, CYB5R3, CYFIP1, DARS1, DBN1, DCAF6, DCD, DCLRE1B, DCTN4, DCUN1D2, DDB1, DDX17, DDX23, DDX5, DDX51, DENND2A, DENND5A, DEPDC7, DFFA, DGCR8, DGKA, DHCR24, DHCR7, DHFR, DHX30, DIP2A, DIS3L2, DNAJA2, DNAJC6, DNAJC7, DNAJC8, DNM1, DOCK1, DOCK9, DOT1L, DPH1, DPH7, DPYSL2, DR1, DSC1, DSG1, DSTN, DUSP3, DYNC2H1, DYNLL1, E2F3, EAF1, ECHDC1, EDC3, EEA1, EEF1A1, EEF1G, EEF2, EEFSEC, EFHD2, EFTUD2, EHMT2, EIF2A, EIF2D, EIF2S1, EIF2S2, EIF2S3, EIF3C, EIF3D, EIF3G, EIF3H, EIF3I, EIF3K, EIF4A3, EIF4B, EIF4E2, EIF5, ELF1, EMG1, EMSY, ENKD1, ENO1, ENOSF1, ENSA, EPG5, EPHB2, EPM2AIP1, EPN2, EPS8, ERBB2, ERCC6L2, ERI1, ETAA1, ETF1, ETFB, EWSR1, EXO1, EXOC1, EXOC2, EXOC4, EXOC7, EXOSC2, EXOSC5, EXOSC8, EYA4, EZH2, FABP5, FAM111B, FAM133B, FAM13B, FAM204A, FAM76B, FAM91A1, FANCB, FANCI, FARP1, FBF1, FBL, FBLN2, FBRS, FBXL3, FBXO5, FCHSD1, FERMT2, FGFR1OP2, FHL1, FKBP3, FLCN, FLG2, FLYWCH2, FMNL2, FNBP1, FNIP1, FOXJ3, FOXO3, FRMD6, FSD1, FTO, FTSJ1, FUBP1, FUBP3, FUNDC2, FYCO1, G3BP1, G6PD, GABPB1, GAPDH, GAR1, GAS2L3, GATA6, GATAD2A, GDI1, GDI2, GEMIN6, GFPT1, GGA3, GGCT, GGH, GJA1, GLI2, GLI3, GLIS1, GLO1, GLUD1, GMEB1, GMPPA, GMPS, GNB1, GNB2, GNL1, GOLGA5, GOLPH3, GOPC, GORASP2, GPATCH1, GPATCH11, GPBP1, GPI, GPX4, GRAMD1A, GRAMD2B, GRK2, GRWD1, GSDME, GSE1, GSPT1, GSTA1, GSTM1, GSTO1, GSTP1, GTF2H1, GTF2H2C, GTF3C2, GTF3C4, GTF3C5, GTPBP1, GTSE1, H1-2, H1-5, HACD3, HADHA, HAUS3, HDAC2, HDAC5, HDX, HECTD4, HINT1, HIVEP2, HM13, HMBOX1, HMBS, HMG20A, HMOX2, HNRNPC, HNRNPD, HNRNPDL, HNRNPF, HNRNPH3, HNRNPK, HNRNPM, HNRNPR, HOXB4, HOXC8, HRNR, HS1BP3, HSF1, HSP90B1, HSPA4, HSPA5, HSPA9, HSPD1, HSPE1, HYCC1, ICE1, IDH1, IFRD1, IFT52, IGBP1, IGF2BP1, IKBKG, IL6ST, IMPDH2, INO80D, INTS1, INTS10, INTS4, IPMK, IQGAP3, IQSEC1, IRAK2, IRF2BP1, IRF2BP2, IRGQ, IRS1, ITGB1, ITGB4, ITPK1, JADE2, JADE3, JAG1, JAK1, JMJD1C, JMJD6, JUP, KAT5, KATNAL1, KDM2B, KDM3A, KDM3B, KDM4A, KDM4D, KDM5B, KEAP1, KHSRP, KIAA0753, KIAA0930, KIAA1958, KIF23, KIF2A, KIF2C, KIF7, KIFC3, KLC3, KLC4, KLF12, KLHL11, KLHL9, KMT2B, KMT2D, KMT5C, KPNA6, KPNB1, KRT1, KRT10, KRT13, KRT14, KRT16, KRT17, KRT27, KRT5, KRT6B, KRT6C, KRT77, KRT8, KRT85, KRT9, KRTAP10-1, KRTAP16-1, KRTAP4-6, L3HYPDH, L3MBTL2, LANCL2, LASP1, LATS2, LCOR, LDHA, LDHB, LEO1, LGALS1, LGALS3, LIAT1, LIG1, LIMD2, LIN37, LMNA, LMNB1, LMNB2, LPIN1, LPIN3, LRBA, LRCH1, LRRC59, LRSAM1, LSG1, LSM11, LSM14B, LZIC, LZTS2, MAD2L1, MAGED1, MAGI1, MALT1, MAML2, MAP1B, MAP3K20, MAP3K7CL, MAP4, MAP4K1, MAP4K3, MAP7D1, MAP7D3, MAPK1, MAPK7, MAPRE1, MARCKS, MAST3, MASTL, MAT2A, MATR3, MBNL1, MBOAT7, MBTD1, MCAM, MCM2, MCM9, MDH1, MED13, MED13L, MED16, MED19, MED24, MED27, MED28, MED4, METAP2, METTL13, METTL14, METTL16, MICAL3, MICALL1, MIF, MIGA1, MITF, MKX, MLH1, MND1, MOB1B, MOCS1, MORC3, MPHOSPH6, MRPS11, MRPS5, MRTFA, MRTO4, MSH2, MSTO1, MTBP, MTDH, MTF1, MTFR1L, MTMR1, MTMR12, MTMR2, MTNAP1, MTSS2, MYBL2, MYCBP2, MYH6, MYL12B, MYL6, MYO18A, MYO1C, MYO1E, MYSM1, N4BP2, NAA35, NAB2, NACC1, NAGK, NAMPT, NAP1L1, NAP1L4, NARS1, NCAPD2, NCAPD3, NCAPG, NCAPH2, NCKAP1, NCKAP5L, NCOA1, NCOA5, NCOA7, NDC1, NDE1, NDRG3, NEK4, NEK7, NFATC2IP, NFKB2, NFRKB, NGDN, NHSL1, NHSL3, NIBAN2, NKAPD1, NMD3, NME1, NMI, NMT1, NOAZFP, NOB1, NOC2L, NOL10, NONO, NPEPPS, NPLOC4, NQO1, NR1D2, NR2C1, NR2C2, NR3C1, NRDC, NRIP1, NSDHL, NSUN2, NT5C2, NUDCD1, NUDT12, NUDT21, NUDT5, NUP107, NUP153, NUP50, NUP54, NUP85, OCIAD1, OCLN, OLA1, ORC6, OSBPL8, OTUD5, OXSR1, PA2G4, PACSIN2, PAIP1, PAK2, PANK4, PAPSS1, PARD3B, PARK7, PARP10, PARPBP, PARVA, PAWR, PAXBP1, PAXX, PBK, PBRM1, PC, PCBP1, PCBP2, PCBP3, PCBP4, PCCA, PCF11, PCLO, PCNA, PCYT1A, PDAP1, PDCD4, PDCD5, PDCL3, PDE4DIP, PDIA4, PDIA6, PEA15, PEBP1, PEPD, PEX1, PEX3, PFDN6, PFKP, PFN1, PGAM1, PGK1, PHACTR2, PHB1, PHC1, PHF19, PHGDH, PHRF1, PI4KA, PIAS1, PIBF1, PIGU, PIP5K1A, PITPNM1, PKM, PKN1, PKP1, PLD1, PLEKHA7, PLIN3, PLK1, PLPBP, PLRG1, PMF1, PMVK, PNISR, PNKP, PNN, POLA2, POLD1, POLDIP3, POLK, POLL, POLQ, POLR3B, POLR3C, POLR3D, POM121, POMP, PPA1, PPAN, PPHLN1, PPIA, PPP1CA, PPP1CC, PPP1R12C, PPP1R13B, PPP1R15B, PPP1R26, PPP2R1A, PPP4R1, PPP4R2, PPP6R2, PRCC, PRDX1, PRDX2, PRDX6, PRIM1, PRKAG2, PRKRA, PRMT1, PRMT5, PROSER2, PRPF6, PRPSAP1, PRR5L, PRRC2A, PRUNE2, PSAT1, PSD3, PSMA1, PSMC3, PSMC3IP, PSMC4, PSMD7, PSMD8, PSME1, PSMG1, PSPC1, PTAR1, PTBP1, PTGES3, PTGR1, PTPN11, PTPN2, PUF60, PURB, PUS1, PUS7L, PWWP3A, PYCR1, QRICH1, QSER1, QTRT1, RAB13, RAB27B, RAB2A, RAB3GAP1, RAB3GAP2, RAB5B, RAB8A, RABL3, RAC1, RACK1, RAD54B, RALY, RANBP3, RAP1B, RAP1GAP2, RASA1, RASA3, RASA4B, RASSF8, RB1, RBCK1, RBM12, RBM15, RBM17, RBM22, RBM26, RBM41, RBM42, RBM5, RBM6, RBM7, RBPJ, RCC1, RELL1, REPIN1, RESF1, REXO2, RFC3, RFTN1, RGS10, RHOA, RHOBTB3, RIMKLB, RIOK1, RIOK3, RIOX2, RIPK4, RLIG1, RNF114, RNF168, RNF216, RNF31, RNH1, RPA1, RPF1, RPL10A, RPL11, RPL12, RPL13, RPL17, RPL18A, RPL19, RPL26, RPL31, RPL32, RPL34, RPL35, RPL35A, RPL36AL, RPL37, RPL7A, RPLP0, RPLP2, RPN1, RPRD1B, RPRD2, RPS10, RPS11, RPS13, RPS15, RPS16, RPS18, RPS2, RPS27A, RPS3, RPS4X, RPS4Y1, RPS6, RPS6KA1, RPS6KA3, RPS6KB1, RPS7, RPS9, RPSA, RPUSD2, RRAGA, RRAGC, RRBP1, RRM2B, RRP36, RSRC1, RSRC2, RTN4, RUVBL1, S100A6, S100A9, SAAL1, SAMD1, SAMHD1, SAP130, SAP30BP, SAXO6, SCAF4, SCAF8, SCAMP3, SCN11A, SCYL1, SDCBP, SEC22B, SEC23A, SEC23B, SEC24B, SEC24C, SEC61B, SECISBP2L, SEPHS1, SEPTIN8, SERBP1, SERPINB12, SETDB1, SETMAR, SETX, SF1, SF3A1, SF3A2, SF3A3, SF3B2, SFPQ, SFXN1, SGF29, SGTA, SH3BP4, SH3PXD2B, SH3RF3, SHB, SHISA2, SHROOM1, SHROOM3, SIK3, SIRPA, SIRT2, SKA2, SLAIN2, SLC12A4, SLC16A1, SLC16A3, SLC19A1, SLC25A5, SLC29A1, SLC30A1, SLC30A6, SLC30A7, SLC38A1, SLC38A2, SLC39A14, SLFN11, SLMAP, SLX4IP, SMAD4, SMARCAD1, SMARCAL1, SMARCB1, SMC3, SMC4, SMTN, SNAPC4, SND1, SNRK, SNRNP40, SNRPA1, SNRPB, SNRPC, SNW1, SNX18, SNX3, SNX33, SNX4, SORBS3, SP110, SPAG5, SPAG9, SPATS2L, SPC25, SPDL1, SPOUT1, SREK1, SRGAP1, SRP68, SRPRA, SRRT, SRSF11, SRSF3, SRSF5, SRSF6, SSH2, STAM, STAMBP, STAMBPL1, STAU1, STIM1, STK24, STK38, STMN1, STOML2, STON1, STUB1, STX12, STX3, STX4, STX5, STXBP1, STXBP5, SUCLA2, SUGP1, SUMO1, SUN1, SUN2, SUPT20H, SURF2, SYNE2, SYNRG, TAB1, TACC2, TAF6, TAF6L, TAF7, TALDO1, TANGO6, TARDBP, TARS2, TASOR, TBC1D10A, TBC1D10B, TBC1D12, TBC1D22A, TBC1D4, TBC1D9B, TBCA, TBCC, TBCE, TBX3, TCAF1, TCF19, TCF20, TCP11L1, TDRP, TEDC1, TENT4B, TERF2IP, TES, TET1, TFCP2, TFG, TFIP11, TFPT, TGFBI, TGM1, THAP11, THOC3, THY1, TICRR, TKT, TMCO1, TMEM131L, TMEM214, TMEM263, TNFRSF10B, TOR1AIP1, TOX2, TPI1, TRAIP, TRAPPC1, TRAPPC5, TRAPPC6B, TRAPPC8, TRIM13, TRIM25, TRIR, TRMT6, TRUB1, TSC22D1, TSC22D4, TSEN2, TSEN34, TSG101, TSN, TTC28, TUBA1B, TUBB, TUBB2A, TUBB6, TUBGCP2, TUFM, TUT4, TWF1, TWF2, TXNIP, TXNRD1, U2AF2, U2SURP, UBE2J1, UBE2Q1, UBE3A, UBN2, UBP1, UBXN6, UBXN8, UCHL1, UFD1, UNC13A, UPF1, UPF3B, URB1, URI1, USO1, USP11, USP14, USP25, USP3, USP32, USP39, USP5, USP54, UTP14A, VAPB, VAV2, VDAC1, VDAC2, VDAC3, VEZT, VIM, VPS13C, VPS26A, VPS33B, VPS35, VPS45, VRK1, VRK3, VTA1, WAPL, WARS1, WASF1, WASL, WDCP, WDFY1, WDR11, WDR18, WDR25, WDR35, WDR43, WDR74, WDR81, WDR82, WIPF2, WRN, WTAP, WWC1, WWC2, XPO1, XRCC6, XRN2, YEATS2, YJU2, YJU2B, YKT6, YTHDC1, YTHDC2, ZBTB11, ZBTB18, ZBTB21, ZBTB34, ZBTB5, ZBTB7A, ZBTB9, ZC3H11A, ZC3H12A, ZC3H12C, ZC3H14, ZC3H15, ZC3H6, ZC3H7A, ZC3H7B, ZC3H8, ZCCHC8, ZCCHC9, ZEB2, ZFAT, ZFC3H1, ZFHX3, ZFP1, ZFP14, ZFP2, ZFP28, ZFP36L1, ZFP36L2, ZFPM2, ZFY, ZIM3, ZMAT3, ZMYM1, ZMYM5, ZNF106, ZNF12, ZNF14, ZNF143, ZNF175, ZNF177, ZNF189, ZNF195, ZNF225, ZNF227, ZNF235, ZNF263, ZNF267, ZNF28, ZNF281, ZNF300, ZNF318, ZNF319, ZNF335, ZNF337, ZNF347, ZNF428, ZNF431, ZNF445, ZNF45, ZNF451, ZNF460, ZNF461, ZNF468, ZNF48, ZNF483, ZNF484, ZNF507, ZNF528, ZNF529, ZNF536, ZNF548, ZNF562, ZNF566, ZNF567, ZNF592, ZNF616, ZNF624, ZNF652, ZNF660, ZNF664, ZNF7, ZNF709, ZNF716, ZNF74, ZNF749, ZNF761, ZNF765, ZNF766, ZNF776, ZNF787, ZNF79, ZNF791, ZNF816, ZNF827, ZNF830, ZNF836, ZNF84, ZNF841, ZNF845, ZNF888, ZNF90, ZNF92, ZNHIT3, ZSCAN22, ZSCAN26, ZSCAN29, ZW10
